Source: Rummagene, which extracts columns of genes from supplementary tables. Genes are given as human symbols even where the study used another organism, and not in the table's order.

Genes (21): PTPRC THBS1 ITGAM TYMP PYCARD FTL TIMP1 CTSZ GLA HEXB CTSF PTGS1 ITGB2 AIF1 FERMT3 CTSA CTSB CD74 CTSD CD14 TFRC
Column: 12872_2021_Article_2040.nxml--Gene_symbol
Caption: CTSZ (R2 = 0.8244, P < 0.05) in the univariate linear regression mode (Table **1**)  The linear regression analysis between SCD and relevant genes expressionUnivariate linear regressionR squareCTSDCTSBCTSFCTSZCTSAGLATYMPFTLPTGS1HEXBTIMP1THBS1CD14AIF1PTPRCITGB2ITGAMFERMT3CD74PYCARDTFRC

Paper: PMC8106142
